Paper: PMC12215246
Gene lists read by software from the paper's tables and supplementary files (Rummagene). Names were converted to human gene symbols, whatever the organism studied; row order is not kept.

Column: JSR-34-e14438.nxml-TABLE_3-Gene
Genes (6): DFFB, JUN, LMNA, MAPK10, PARP4, SCIN

Column: JSR-34-e14438-s003.xlsx-Sheet1-Gene
Genes (660): A4GALT, AACS, ABCA3, ABHD16A, ABHD2, ACACA, ACADM, ACOXL, ACSM3, ACTN3, ADAM17, ADAMTS5, ADCK1, ADCY10, ADGRD1, ADGRD2, ADPRHL1, AFF1, AFTPH, AGAP1, AGFG1, AGPS, AHCTF1, AKAP6, AKT1, ALAS1, ALDH5A1, AMPD2, ANK1, ANKAR, ANKH, ANKMY1, ANXA4, APBB2, AQP3, AREL1, ARHGAP15, ARHGAP26, ARHGAP9, ARHGEF10, ARID1A, ARID4B, ARL15, ARL4A, ATG4B, ATP11A, ATP5MJ, ATP9B, ATXN7L1, BACH2, BAG4, BCAS3, BCAT1, BDKRB1, BEST4, BICD1, BORCS5, BPTF, BRF1, BSDC1, BUB1, C10orf105, C1orf21, C20orf202, C3orf52, CA12, CACNA1D, CALD1, CAMK1D, CAMKK2, CAMKMT, CASP5, CASTOR1, CATSPERB, CBFA2T2, CCDC107, CCDC57, CCN1, CCRL2, CDADC1, CDC14B, CDC16, CDH5, CDKN3, CELF2, CELSR1, CEP120, CEP128, CEP162, CFAP206, CFAP70, CHMP5, CHRAC1, CHRM4, CHSY1, CLCC1, CLDN14, CLEC17A, CLN8, CLNS1A, CLPTM1, CMIP, CMKLR1, CNGA1, CNIH3, CNOT9, COCH, COL12A1, COL4A3, COL5A2, COL9A3, CORO2B, CORO7-PAM16, COX20, CPPED1, CRACDL, CREBBP, CRISP2, CRLS1, CSDE1, CSNK1G1, CSRP1, CTIF, CTSD, CYBC1, CYFIP1, CYP51A1, DAB1, DACH1, DBX1, DCAF15, DCAF4, DCHS1, DCTN1, DCUN1D4, DDHD2, DDX42, DDX50, DDX59, DDX60L, DENND3, DENND6A, DEPDC5, DFFB, DGCR2, DGKG, DGKQ, DHX37, DIP2B, DIS3L2, DLGAP1, DNAJC13, DNM2, DOK4, DOK6, DOK7, DOP1B, DPYD, DR1, DRGX, DST, DSTN, DTNA, DUSP16, DUSP7, DYNC1H1, DYNLRB2, ECH1, ECI1, ECT2, EDC4, EEF2K, EHMT1, EIF2A, EIPR1, ELP6, ENTREP3, EPAS1, ERI1, ERVFRD-1, ETFBKMT, EVPL, EXOC4, EXT2, FAAH, FADS3, FAH, FAM178B, FAM184B, FANCC, FAT1, FBXL2, FBXO42, FEM1B, FGD3, FLCN, FLRT2, FNDC3B, FNIP2, FNTA, FOXN3, FOXP1, FSD1L, FTO, FUCA2, FZD6, GABBR2, GAPDHS, GDA, GDF15, GET4, GFPT2, GGA1, GIGYF1, GIGYF2, GIT2, GLB1, GLCE, GLG1, GMPPA, GNA12, GNA15, GNAI3, GNAS, GNPNAT1, GOLM1, GON4L, GORASP2, GOT1L1, GPALPP1, GPATCH2, GPATCH2L, GPBP1, GRAMD1B, GREM2, GRHL2, GRIK2, GRTP1, H1-6, H3-5, HADH, HAUS3, HCN3, HDAC4, HDGFL3, HDLBP, HEXIM1, HIBCH, HIPK2, HM13, HMGA2, HNRNPL, HPGDS, HPX, HTR6, IER2, IER5, IFFO1, IFT140, IFT38, IFT80, IFT81, IKZF2, IL17B, IL17REL, IL22, IL31RA, IL5RA, IMPACT, INAVA, ING2, ING5, INPP5A, INSIG2, INTS8, IQCK, IQGAP2, IQUB, ISLR, ITGA2, JADE2, JAK3, JDP2, JMJD1C, JOSD2, JUN, KANSL1L, KCNG1, KCNJ11, KCNMA1, KCTD5, KDM4B, KIAA0586, KLC4, KLRC1, KPNA6, KRTAP4-1, KYAT3, LAMA5, LAMP3, LAMTOR5, LARP4B, LARP7, LGALS8, LIN52, LINGO4, LIPH, LMBR1, LMF1, LMNA, LMTK1, LOXHD1, LPIN1, LRCH4, LRIG1, LRRC57, LRRN1, LSM4, LTBR, LY6G6D, LZTR1, MACF1, MACROD1, MAD1L1, MAML3, MAN1A1, MAP3K8, MAP6, MAPK10, MAPRE2, MARCHF6, MBD3, MCM8, MDGA1, ME1, MED4, MEGF6, MEIG1, MEST, MET, METTL21A, METTL8, MEX3C, MGAT5B, MMAB, MPI, MPP7, MPRIP, MTA1, MTARC2, MTF2, MTUS2, MVB12B, MYBL1, MYH10, MYO18A, MYO1B, MYO5B, MYOM2, N4BP3, NAA15, NAMPT, NAV2, NBPF15, NCAPG, NCAPH2, NCEH1, NCK1, NCK2, NCSTN, NDNF, NDUFB7, NEDD4L, NEDD8, NFATC3, NID1, NIPSNAP2, NIPSNAP3B, NKAIN3, NKD1, NOD1, NPC2, NUBPL, NUCKS1, NUDT14, NUDT5, NUF2, NUFIP1, NUP54, NUP62, NXPH2, OCEL1, OPA3, OR10G2, OR1L6, OR6M1, OSBPL9, OTUD4, P2RY6, PABPN1, PACS2, PAK1, PARD3, PARD3B, PARD6A, PARP4, PCDH9, PCNT, PDCD6, PDE1A, PDE3B, PDPK1, PDZD7, PEF1, PEX11G, PEX5, PFKP, PHAX, PHB2, PHF11, PHKB, PHKG2, PHLDB1, PHRF1, PIGS, PIK3C2G, PIP4K2A, PITPNC1, PITPNM2, PKD1L2, PKP2, PLA2G6, PLEC, PLEKHG5, PLEKHM2, PLEKHN1, PLK1, POFUT1, POLR2J3, POT1, PPM1D, PPP1R2, PPP6R3, PRDM11, PRDM15, PRDM16, PRELID3B, PRIM2, PRKAG2, PRND, PROX1, PRPF19, PRX, PSMD7, PSME4, PTGR3, PTH, PTH1R, PTP4A3, PTPRC, PTPRK, PTPRM, PTPRN2, PTPRR, PTPRT, PUS7L, PVR, QKI, QRICH1, QTGAL, RAB11FIP1, RAB11FIP3, RAB40B, RALGPS1, RANBP17, RAP1GAP2, RAP2A, RASA3, RASSF4, RBM33, RCAN2, RCN1, REEP3, REG4, RIMS1, RIN2, RIPK2, RNASEH2C, RNASEL, RNF130, RNLS, ROR1, RPL23A, RPS11, RPTOR, RRH, RSAD2, RSF1, RSPH14, RTL6, RTN4R, RUBCN, SAE1, SAFB2, SAG, SALL4, SAP130, SCIN, SCMH1, SCN10A, SCOC, SCRT2, SEC14L4, SEC24D, SEPTIN11, SEPTIN9, SERGEF, SETD5, SF3A1, SFSWAP, SGF29, SGSM2, SHCBP1, SHCBP1L, SHKBP1, SIK3, SIM2, SIRPB2, SKAP2, SLC20A1, SLC25A1, SLC25A31, SLC35E3, SLC35E4, SLC35F1, SLC36A4, SLC37A1, SLC46A3, SLC49A3, SLC6A5, SLC6A9, SLC7A1, SMARCD3, SMG6, SMYD3, SNAI3, SNAP23, SND1, SNRNP40, SNTB1, SNX10, SNX2, SOCS3, SPACA3, SPARC, SPATA16, SPMIP10, SPTB, SPX, SQLE, SRGAP2, SRSF11, SSH3, SSTR2, SSU72, ST6GALNAC1, STAU1, STC2, STK24, STRN, STXBP4, SUCNR1, SWAP70, SYNE2, SYNPO, SYT16, TACC3, TADA1, TAF2, TAS1R1, TASOR2, TBCA, TBCD, TBL3, TCF12, TCF23, TCTN1, TEAD1, TEF, TENT2, TET3, TFEB, TGFBR3, TGOLN2, THBS1, THEM4, TIMM44, TINF2, TM9SF3, TMEM101, TMEM165, TMEM92, TNFSF11, TONSL, TOP1MT, TOP2B, TP53AIP1, TP53BP2, TPD52, TRAF3IP2, TRAFD1, TRANK1, TRAPPC12, TRDMT1, TRIM11, TRIM33, TSC2, TSC22D2, TSEN54, TSPAN9, TTC16, TTLL6, TUBA3D, TUBB3, TUBGCP5, TWF1, TXNDC16, UBAP2, UBE2G2, UBE2L6, UBE2V2, UBE4B, UBR3, UCKL1, UQCR10, USH1G, USP24, UST, VAV2, VGLL4, VPS13A, VPS35L, VPS4A, WDR7, WNT2, YPEL2, YWHAB, ZDHHC4, ZEB2, ZFAT, ZFYVE21, ZIM2, ZNF292, ZNF559, ZNF593, ZNF619, ZNF783, ZNF846, ZNF91, ZRANB2

Column: JSR-34-e14438-s002.docx-0-Gene_name
Genes (101): A4GALT, ADPRHL1, ARHGAP15, ARHGAP26, ARL15, ATP11A, BCAT1, BPTF, C20orf202, CATSPERB, CCN1, CELF2, CELSR1, CLEC17A, COL12A1, COL4A3, COX20, CSRP1, DCAF4, DCTN1, DDX50, DDX60L, DEPDC5, DGCR2, DGKG, DGKQ, DTNA, DUSP16, DUSP7, ECT2, GABBR2, GET4, GIT2, GMPPA, GNPNAT1, GPATCH2, GPATCH2L, HCN3, HIBCH, IER5, IKZF2, IMPACT, ITGA2, JAK3, JOSD2, JUN, KCNMA1, LRCH4, MED4, MPI, MYOM2, NDNF, NUDT14, NUDT5, NUP54, NUP62, OPA3, PHRF1, PLEKHG5, PLEKHM2, PLK1, PPP1R2, PRIM2, PRND, PROX1, PSMD7, PTGR3, PTPRR, RAB40B, RCAN2, RCN1, RNLS, RRH, RTN4R, SCRT2, SF3A1, SGSM2, SHCBP1L, SLC46A3, SLC6A9, SNAP23, SNTB1, SPARC, SPATA16, SPX, ST6GALNAC1, STK24, SYNE2, TASOR2, TBCD, TEAD1, TET3, TFEB, TGOLN2, TMEM101, TOP1MT, TPD52, TRIM33, UBE2L6, VGLL4, ZNF559
